Gene lists read by software from the paper's tables and supplementary files (Rummagene). Names were converted to human gene symbols, whatever the organism studied; row order is not kept.

Genes (53): SERPINF1, VTN, TF, LDHA, OPRPN, NUCB2, HSPG2, KRT5, ACTA1, APOH, LCN2, GC, CSTB, KRT2, SERPINA1, PKM, TGM2, HSPB1, ACTN4, MDH1, A1BG, FBP1, PIGR, TTR, C3, SELENBP1, TCN1, ANXA1, ACTG1, PRIMPOL, APOA1, ITIH2, PDIA3, PRDX6, GSTP1, GAPDH, KRT10, HEBP2, S100A9, AGT, S100P, CST3, LTF, LACRT, ABRACL, APOBEC3A, EZR, CST4, CTSD, YWHAB, ALDH1A1, CMPK1, AKR1C1
Column: 41598_2018_Article_30032.nxml--Gene_name
Caption: that 58 proteins were differentially expressed between these groups, with 36 significantly up- and **2**  List of the significantly differentially expressed tear proteins in hard compared to soft contact lens usersP- valueKRT5PRIMPOLVTNNUCB2IGLV3-10SERPINF1S100PAPOBEC3AHEBP2CMPK1ABRACLPDIA3CTSDLACRTPRDX6PKMCST3ALDH1A1TGM2C3PROL1SERPINA1TCN1ANXA1LDHAGSTP1LCN2GCAPOA1S100A9IGKV4-1HSPB1GAPDHMDH1IGHA1TFPIGRIGKCA1BGKRT2EEF1A1P5FBP1APOHACTA1SELENBP1AGTHSPG2CST4YWHABLTFAKR1C1EZRCSTBACTG1ACTN4ITIH2TTRKRT10

Paper: PMC6070515
